Gene lists read by software from the paper's tables and supplementary files (Rummagene). Names were converted to human gene symbols, whatever the organism studied; row order is not kept.

Genes (64): CDK8, SRM, SIK1, MAP3K2, PLK1, CDK12, CDK4, MAPK15, MAPK8, MAP3K13, MAP4K5, MAP2K1, MAP3K20, NEK10, MAP2K3, LIMK1, SLK, ILK, NEK2, CHEK1, EIF2AK1, DYRK1A, EIF2AK4, MSN, SIK2, DLL1, EIF2AK3, MARK1, NEK1, NIM1K, MASTL, BMP2K, MAP3K1, MAK, PLK2, ZHX2, MOK, NEK6, DYRK2, MELK, ATP7A, FES, SPG21, KSR1, GAK, HUNK, PASK, STK35, MAPK3, NEK8, SYK, SNRK, CDKL2, MAP2K5, PLK4, NEK11, CDK11A, CDK7, CDK9, CDK20, CDK10, NEK4, CIT, DAPK1
Column: NIHMS52061-supplement-3.xlsx-S13_1_Kinase-Unnamed_2
Caption: 89% of the sequence is contained in 9 chromosome scaffolds containing only 23 gaps (**Supplementary Table S1.2**)

Paper: PMC3964345
